Paper: PMC7572424
Source: Rummagene, which extracts columns of genes from supplementary tables. Genes are given as human symbols even where the study used another organism, and not in the table's order.

Column: 41598_2020_74483_MOESM2_ESM.xlsx-1l-Gene
Caption: Supplementary Legends
Genes (33): HOGA1, FOSB, PCDHB9, OTUD6A, SFRP2, ELMOD1, CCDC122, IFNLR1, FCAR, HSPB6, PCDH11Y, DES, ZNF556, C7, GDPD1, APOBEC3A, ZSCAN22, SMIM17, CRX, ARL17B, ODAPH, CRLF2, MAP1LC3C, TNFAIP8L2-SCNM1, PTCHD4, UPK1B, ZNF669, CCL5, MICOS10-NBL1, EPCIP, MOG, PEAK3, NLRP12

Column: 41598_2020_74483_MOESM2_ESM.xlsx-1m-Gene
Caption: Supplementary Legends
Genes (711): NRXN3, TVP23C, CHRNB1, FUT1, ELN, TMEM130, AKIP1, SLC36A2, SV2B, CWC25, CDHR3, OLAH, TLR7, DPYSL5, CXCL1, DTD2, NUGGC, DENND6A, CACNG8, CASTOR2, EMC6, HIF3A, RHD, ZNF528, DCUN1D2, EFCAB11, DLK2, MCF2L2, MN1, TLCD2, MSRB3, GPR17, TNXB, LYPD8, SLC16A4, CRTAM, SMIM14, STRIP2, NLRP12, SLC66A1, ZYG11A, ZNF2, IKZF3, SLC31A1, CBX6, MANEAL, KLHL30, ISLR, ZNF543, ASB11, ACP7, LIMS2, IL17RD, THBS2, GSTM3, SFRP4, FXYD1, TLR10, NEK8, SNTN, ZNF669, VIPR2, HAVCR2, ZNF674, NMNAT1, NWD1, OTUD6A, RNF7, TMEM38A, CXCL12, CDH23, PTCHD4, COMMD3-BMI1, ADAMTSL2, SIX4, ZC3H12D, STEEP1, XIAP, ORAI2, ADH1B, CHST6, DYDC1, CCDC30, LIX1L, GUCA2A, ZNF347, EGR3, AOC3, FAM9B, ATP1B4, MTRFR, GNAL, NYAP2, LIN28A, MUC6, MAP1LC3C, ISG20L2, ZNF124, IDO1, TNFRSF9, CILP2, ULBP3, ELMOD1, PPP1R3B, DES, C7, SLC60A2, ARHGEF25, CEP41, ZSCAN12, NOL9, GLMN, UTP23, ATAD3C, TVP23C-CDRT4, ELAPOR1, KCNJ11, SULT1A4, MMD2, CCDC150, PABIR3, MMS22L, FAAP24, ZNF554, SLC7A14, KCNJ5, PNPO, SPIB, PTGES3L, CABP4, C4B, TPSB2, ACSL6, MLANA, BCDIN3D, UPK1B, INSYN1, NCCRP1, KCNMB1, LYRM7, ZNF492, EPCIP, LRTOMT, SLC25A34, ZNF154, PGM5, CEACAM8, FILIP1, NR6A1, CCL19, FBLN5, PTGER3, HCAR1, PRND, CCBE1, SLC28A2, BMP7, NPFFR2, SCN11A, SLIT3, CA1, CYP4V2, TUBD1, CD82, ITGBL1, MFAP4, EEF1E1, ABI3BP, COLEC12, CD209, GATD1, XRCC2, PRPF39, PIWIL2, POU2AF1, FOXK1, LRRC15, ALDH6A1, PRB4, SLC35E3, FBXO6, CMKLR2, GPR83, SPOCK1, COX7A2, KCNE4, TATDN3, PI16, SFRP1, ZKSCAN3, GAS1, GXYLT2, OR7D2, LRRC58, TRAPPC2, SGSM1, MICOS10-NBL1, ARL17B, FBLN1, WDR45, FN1, PCDH11Y, SPAST, RBPMS2, ANTXR1, RPS18, SCAI, LAIR1, ZNF814, CHST5, SEC14L4, GRK3, ACTG2, PDE6A, COL3A1, DPYSL3, CCDC142, PRDM7, FDXACB1, ZKSCAN7, ZNF527, CADM3, LRRC74B, ADAM12, PCDHA9, IL12RB1, MEFV, CD300LG, FBXL20, KIAA1191, ANKRD62, FBXO45, TRMT9B, SLC25A53, TAF8, TAGLN, MPPED2, OSR1, FGB, EFEMP1, GIPR, KIAA1210, PXMP4, MYH11, EGR1, ICA1L, NGFR, PARD6G, TAF1D, NPHS1, SLC26A4, SPEG, RNF207, CD79A, PSPH, GUCA2B, SYNM, BHMT2, COPZ2, TMEM41B, CCL20, AVPR1A, MYLK, ZNF549, TMEM107, CLU, SGTB, MAGEB10, GREM2, ADIPOQ, FABP4, ODAPH, ZNF34, FXYD6, GUCA1B, SPN, MAGEA10, RND2, LILRB3, STAC2, MBOAT1, MPV17L, IGLL1, ARGFX, CNBD2, CCL5, TAT, SULT2A1, ANPEP, IGF2, DSC1, IGF1, GNB4, GGT6, COL8A2, F13A1, ADAMTSL4, TIPE1, SLC35F1, KLRD1, DACT3, CGNL1, NUBPL, ZNF483, LDOC1, ENTPD4, GNAO1, SKA1, KCNMB4, BRDT, PDE6B, TBXA2R, NFAM1, VN1R2, DPT, STAR, ZNF785, PLIN1, RUNDC1, CYB5R3, RTBDN, H2AC18, TNFAIP8L2-SCNM1, RAB33B, IGLL5, CD3G, TSTD3P, INMT, MS4A10, ZBTB16, VENTX, AP1S3, POU5F1, COMP, C11orf96, PRB2, KCNA7, ACTA2, TSGA13, SULT1A3, COL5A1, TGFB3, GPLD1, ZNG1F, BNIPL, RBM43, PTGDS, TSPYL1, GEMIN8, CLDN19, PAQR7, RGMA, L1TD1, THBS4, CYB561D1, AIPL1, GPRC5D, IFNLR1, AS3MT, TMEM236, ZNF490, CYP1B1, TRIM45, KBTBD12, GARIN1A, GPR37L1, SLC24A4, H3-3A, OLFML3, ZNF716, GFOD2, CRX, MYEF2, PTGIS, FAM227A, POPDC1, COL1A2, LMOD1, GAS7, LRRN2, SHROOM1, MTFMT, LRAT, SLC43A2, PRR11, NXN, ZNF114, H2BC12, CCL22, MYLK3, H2AC7, PPM1K, TLR6, LDB3, GPR82, METTL21A, NICN1, H4C13, PCDHB9, PEX13, H4C9, CSAD, DMC1, MPIG6B, TNFSF14, B3GNT6, CDK3, SPACA9, MREG, CA5B, VSIG1, TIMP2, RAB3B, ACBD7, LRRC57, GDPD1, H2AC19, HSD17B13, ZNF264, PANO1, PKIB, GPR65, HYCC2, ORC6, CFAP300, ZCCHC4, SMYD4, MAP7D3, STEAP2, PLIN4, DUXA, LRRC2, SERPINB9, FAM217B, ZFP42, UTP11, MIGA1, GOLGA6L6, NUAK2, BGN, RBM48, SSC5D, CHRDL2, SMIM17, GRM6, SFRP2, AQP8, C17orf75, GOLGA6L22, LRRN4CL, QPCTL, CNN1, ZSCAN2, NLGN2, GTF2E1, S1PR2, FBXL18, H4C14, MOCS3, CLIP3, STUM, ZNF556, AKR1D1, CYP1A2, FAM161A, ZBTB8A, SHOX, DERL3, SIRPB2, CRYGS, RBIS, SLC25A15, EPHA10, MYL9, MGP, C3, TRPM6, POLR1G, TMEM213, DFFB, APOBEC3D, TMEM106A, CCN1, ABCB5, RNF125, GJC1, CCDC80, APOBEC3A, BIVM-ERCC5, BORCS7, CILP, TMEM52B, APOL1, NRXN2, ZUP1, COL1A1, FBLIM1, RASGRP4, PHACTR4, PRELP, SSTR2, HAND2, ERVV-1, GSDMA, SLC13A1, GLTP, MISO1, CNTN4, SYNPO2L, CHRDL1, RFLNB, VAMP2, ACER3, MFAP5, ZNF713, TRPV1, HSPB8, PHYHD1, CTF1, KIAA1614, CDRT4, JCHAIN, HRH4, PRR23C, CCDC122, AQP6, PALM, CD38, EXD1, AFMID, SLC15A1, HSPB7, CXCL3, PLEKHG4B, MOBP, KCNMA1, SYNPO2, DAND5, OPRM1, GP6, QRFPR, FMC1-LUC7L2, ZSWIM7, PRB3, SRGAP2C, C4A, HSPB6, GGPS1, OSBPL2, CC2D2A, MUC3A, ATP5MK, AICDA, GREB1, PEAK3, ZNF805, GTF2H2C_2, WNT7B, LMNTD1, COX6B2, METTL8, PDE4C, TIMP3, SEMA3E, TBC1D3C, CRYAB, CEP19, PSD, VSTM4, MUC2, PRRT2, DSEL, AP4S1, TEX101, IL10, MAN1C1, DNAAF6, CLDN16, SCUBE3, CCR6, ATCAY, TMIGD2, ADAMTS16, TVP23A, C4B_2, CPA4, PNMA2, TMEM119, ZNF793, TPRKB, NANOG, ADRA1A, CRISPLD2, TARS2, GNE, BOC, SLC4A1, TMEM17, LY75-CD302, NRIP3, ZSCAN22, PADI2, PPAN-P2RY11, RIPPLY3, FBXO27, MRO, ZNF677, FBXL13, TGFBRAP1, DNAL1, NAIF1, TBCCD1, GAL3ST4, PSTPIP2, PRSS48, FGFR1, PRB1, SLIT2, SEC61G, POLH, PPIL6, KREMEN1, JPH2, CAMK1D, HOXD9, SLC4A8, LRRC27, SLC5A5, TP53INP2, PNCK, DSG3, SLC14A2, SLC26A3, H4C12, RBM34, STYX, RNF222, FOSB, FGFR2, ZNF101, ACBD4, FSD2, AASS, RAB27A, CD96, ADA2, IGFN1, ZMAT3, PIWIL3, ZNF835, BRIP1, FHL1, CRLF2, EPGN, FCAR, ADAM33, MRGPRF, MOG, FUT6, C1orf174, ETFBKMT, PIGF, FBXO48, GNG4, ST6GAL2, SEMA4F, DGKB, H2BC11, ATP5MF-PTCD1, WFDC8, MT1M, SPAG6, IAPP, TMEM209, FNDC1, SVOP, AEBP1, PLA2G4E, GFRAL, CCDC198, RGPD6, DESI1, ZNF662, HMGA2, PPEF2, BMP3, DSC3, MRGPRX3, ZNF761, ZNF850, LMX1B, GNB5, PNPT1, CSF2RA, AKAP5, ZNF665, RHBG, TLCD5, MILR1, RAB42, ATP1B2, SLC6A4, GIMAP1-GIMAP5, PODN, TRIM58, MS4A2, PRKN, TNS1, ANKRD60, H4C15, HOGA1

Column: 41598_2020_74483_MOESM2_ESM.xlsx-1o-Gene
Caption: Supplementary Legends
Genes (439): JCHAIN, TMEM236, MRGPRX3, SMN2, RASGRP4, GREB1, ITGB6, ZNF154, H1-2, NPIPB3, NUAK2, TRPS1, ZC3H12D, CTXN1, CRX, H2AC13, EPCAM, GPR52, COMMD3-BMI1, LCOR, DMC1, WNT7B, CCDC122, SPIB, AHNAK, EIF3CL, KCNA7, INMT, KMT2C, CA5B, TNK2, TMPPE, NPIPA7, ZBTB20, NRIP3, PDE4C, CXCL5, KLRD1, METTL21A, SIX4, NAPSA, TNRC18, EPPIN, H2AC21, PLCG2, H2BC5, FMN1, GLIPR1L2, TBXA2R, ANKRD36C, AGR3, SPC25, SLC31A1, MMP7, H4C11, ANKRD36B, H4C16, ORC6, EXD1, H2BC15, ACBD7, ZNF101, FMC1-LUC7L2, TNRC6B, TAS2R3, TLR10, H2BC14, SMIM17, GPR82, STRIP2, CHRM3, ABCC9, H2AC4, DDI2, NXN, MACF1, CDH23, TMPRSS4, NOL9, H2BC3, H4C1, H2BC13, PARP15, MUC6, TNFAIP8L2-SCNM1, ERVV-1, CCL5, SPDYE2, IDO1, H1-4, ZNF114, UTS2B, MTRFR, ORC4, AASS, HYCC2, ZNF865, UPK1B, ZNF302, LAIR1, KCNJ11, TLR6, STAC2, PLEC, TSPAN12, HMBOX1, NBPF10, SLC28A2, DGKH, ABCB5, RHBG, AGO2, ZNF543, POU5F1, ZNF485, ADRA1A, H2BC26, RBM14-RBM4, TCIM, KLF2, ODAPH, VSTM4, H2AC18, H4C13, H3C3, H2BC21, TAS2R30, MPZL2, H2AC6, SLC36A2, SFTA2, OPHN1, MET, SHANK3, LRRN4CL, GPR65, H2AC16, ANKS4B, EME2, GSDMA, MOCS3, FBXL18, ZNF91, CLDN4, H4C14, DYNLT4, CCR6, EPGN, PRELID3B, ALDH6A1, TMEM209, SPDYE2B, SPDYE6, NNAT, APOBEC3D, MEFV, ODF2L, ARL17A, RNF213, SFTPA1, NRSN1, PKD1, H4C5, ANKRD36, CABP4, CES3, PABIR3, FSD2, NPIPA8, TPGS1, RNF207, SLC6A4, GPR160, H3C13, NANOG, RNF222, HMGA2, ZNF483, MMP12, AQP6, NT5DC3, PEAK3, BMP7, IL10, DCUN1D2, TAS2R31, COX6B2, MAP1LC3C, FILIP1, BHMT2, HSPB6, SLC34A2, DUXA, MS4A10, ZNF850, ZNF814, LNPEP, H2AC17, H2AC12, BICRA, SPATA31G1, DENND6A, NBPF14, ZNF808, TAS2R19, ADAT1, PGBD3, H2AC7, CNBD2, GEMIN8, H3C15, ETFBKMT, ANKRD60, ZBED6, ZNF492, MLANA, TVP23C, EPHA10, FBXO27, LRRC57, ZSCAN22, ANKRD62, ZNF124, AGR2, TBCCD1, H3-3A, PCDHB9, CCL20, IKZF3, BRIP1, EXOSC6, DAND5, H2AC20, ICA1L, RAD54L2, TNFSF14, WFDC8, LILRB3, NFAT5, NBEAL1, SMG1, TMEM160, SLC25A15, SLC37A2, RHD, INAFM1, AIPL1, ZNF347, RPS10-NUDT3, ZNF471, VPS13B, FUT2, H2AC15, CEACAM8, BIRC6, SVOP, EPCIP, SLC4A8, ZC3HAV1L, CCDC85B, AGO3, SKA1, MDM4, SPINK1, ZNF587, NLRP12, ZYG11A, H4C3, APOBEC3A, SLC25A51, ZNF527, SV2B, KIAA1614, OTUD6A, HASPIN, DYDC1, H2AC11, H3C11, ZNF121, NUGGC, H3C12, PRKN, PDE6A, SCAI, ZNF460, ZKSCAN3, MFAP5, RBM34, AJM1, H3C8, SLC14A2, TSPAN8, ASB11, RAB42, NCOR2, CEACAM6, SHISA9, RBM15, POMK, TUBD1, JUND, H2BC17, ZFPM1, FABP6, NUTM2G, VSIG1, IL17RD, TAF8, H4C2, B3GNT6, L2HGDH, H2BC9, ZBTB37, ZFP42, PSTPIP2, ZNF713, H4C9, RUMY1, GARIN1A, TLCD2, CHST6, H1-1, CCDC142, H4C8, H2AC19, TSGA13, ZNF793, KMT2D, COL5A1, MAB21L3, MRO, MZT1, CAMK1D, SPDYE5, ZNF665, SGSM1, HCAR1, H1-10, PCDH11Y, MINDY2, CD300LG, EXPH5, NICOL1, GTF2E1, ZNF490, ATCAY, FER, L1TD1, ZNF34, TMEM213, MANEAL, SLC60A2, SFTPA2, SERPINB9, THBS1, H3C4, CXCL8, HPGD, IFNLR1, H4C4, RGS1, IAPP, HBA1, TMEM212, BBS5, TLR7, AHDC1, ATN1, CYP4V2, HIC1, H3C2, H2AC14, SEC14L4, PRR12, BTC, CC2D2A, CD96, PNPT1, SCAF1, POU2AF1, XRCC2, SETBP1, H4C15, TRIO, TGIF2-RAB5IF, LENG8, FOXK1, DLK2, H2AC8, H3C1, HES4, UGT8, KBTBD12, SPDYE1, TATDN3, H3C10, HSD17B13, H1-5, ZNF805, PTCHD4, PNMA2, LRRC58, COXFA4L3, PDP2, MOG, H2BC18, H3C14, H4C12, ELMOD1, ZNF669, MAP7D3, TSTD3P, TMEM106A, GOLGA6L22, H4C6, VPS13C, TMPRSS2, SFT2D2, IL12RB1, OR7D2, FCAR, FBLIM1, HOGA1, ZNF264, H1-3, H3C7, PLS1, SCN11A, MIGA1, MTCL2, GSG1, SCGB3A2, MAL2, ASTN2, H2BC11, VN1R2, HBA2, CRLF2, PTMS
